Gene lists read by software from the paper's tables and supplementary files (Rummagene). Names were converted to human gene symbols, whatever the organism studied; row order is not kept.

Genes (16): ABCB1, CACNA1S, CYP2C19, CYP2C9, CYP2D6, F5, G6PD, HBB, JAK1, JAK2, JAK3, NUDT15, SCN2A, SLCO1B1, TPMT, TYK2
Column: ct9-11-e00263-s001.docx-0-Gene
Caption: SUPPLEMENTARY MATERIAL

Paper: PMC7710220
